Paper: PMC10055707
Source: Rummagene, which extracts columns of genes from supplementary tables. Genes are given as human symbols even where the study used another organism, and not in the table's order.

Column: life-13-00750.nxml--Gene
Caption: T0 DS and T1 DS vs. T1 CTRL are shown in Table 2 and **Table 3**  List of exclusive proteins differentially expressed in DS horses at T1 compared to CTRL horses at T1A2MPLGC7AHSGKRT18LOC100060505LOC100067869Eqca-NRPLP0LOC100059239-IGL
Genes (7): A2M C7 AHSG IGL RPLP0 PLG KRT18
